Gene lists read by software from the paper's tables and supplementary files (Rummagene). Names were converted to human gene symbols, whatever the organism studied; row order is not kept.

Genes (7): IFIH1, OAS2, IFNL1, GAPDH, IFIT1, CXCL8, IFNB1
Column: pnas.2022643118.sapp.pdf-3-Unnamed_0

Paper: PMC8072330
